Paper: PMC8772237
Gene lists read by software from the paper's tables and supplementary files (Rummagene). Names were converted to human gene symbols, whatever the organism studied; row order is not kept.

Column: medscimonit-28-e933503.nxml--Gene
Caption: monocytes, neutrophils, and dendritic cell (DC) had significant correlations with JAML expression in LUAD (**Table 3**)  Correlation analysis between JAML and markers of immune cells in GEPIARB cellCD79ACD8+ T cellCD8BTfhIL21Th1STAT4STAT1IFNGTNFTh2IL13STAT6STAT5ATh17IL17ATregSTAT5BCCR8TGFB1M1IRF5PTGS2M2VSIG4MS4A4ATAMCD68IL10MonocyteCD115NeutrophilCCR7CD11bNatural killer cellCD7KIR3DL1Dendritic cellCD141CD11cT cell exhaustionCTLA4LAG3TIM-3
Genes (50): GTF3C2, HDGF, KDM1A, TIMELESS, PAICS, CCT3, OTX1, MTPAP, HNRNPL, RUVBL1, CKS1B, ACP1, MPHOSPH10, XPO5, SELENOI, LRPPRC, DARS2, WDR12, GTPBP4, NIPSNAP1, ILF2, BRIX1, PPM1G, WDR43, LCLAT1, ALDH18A1, E2F6, MSH2, CSE1L, MTA3, SUV39H2, TEDC2, NOL10, PPME1, TIMCC, EEF1E1, ECE2, HSPD1, DDX1, MRPL19, BYSL, RIOK1, SRPK1, PYCR1, DNMT3A, PDIA6, NOL7, PDHX, SNRPA1, UBE2T

Column: medscimonit-28-e933503.nxml--Cell_type
Genes (28): TGFB1, THBD, MS4A4A, IL10, STAT4, CD68, KIR3DL1, IFNG, CCR8, IL21, STAT6, IL17A, STIM1, STAT5A, CD7, CSF1R, VSIG4, CTLA4, CD8B, CD79A, TNF, LAG3, STAT5B, CCR7, PTGS2, IRF5, IL13, STAT1
